Gene lists read by software from the paper's tables and supplementary files (Rummagene). Names were converted to human gene symbols, whatever the organism studied; row order is not kept.

Genes (16): CCL11, IL4, CCL5, CCL8, CXCL10, CCL2, CCL4, CCL7, IL5, CCL3, MMP12, IL13, CCL22, AREG, CXCL1, CCL19
Column: 12931_2020_Article_1362.nxml--Mediator
Caption: investigated a number of inflammatory, allergy, and non-allergy mediators by cytokine array analysis (Table **1**)  Levels of mediators in lung tissue homogenates screened by treatment groupCCL2CCL3CCL4CCL5CCL7CCL8CCL11CCL19CCL22CXCL1CXCL10IL-4IL-5IL-13PeriostinaMMP-12S100A8aCHI3-L1aAREGTotal Proteina

Paper: PMC7178993
